Paper: PMC8765667 (part 4 of 7)
Gene lists read by software from the paper's tables and supplementary files (Rummagene). Names were converted to human gene symbols, whatever the organism studied; row order is not kept.

Column: pbio.3001065.s013.xlsx-Metascape_Annotation_Down-Gene_Symbol
Genes (1295): A1BG, A2M, AACS, ABCA12, ABCA2, ABCA5, ABCC10, ABCD4, ABHD14B, ABHD8, ABLIM2, ABTB1, ACADL, ACADVL, ACAP3, ACAT2, ACO1, ACOT2, ACSF2, ACSL5, ACSS1, ACTG2, ACTN1, ACTR1A, ACTR1B, ADCY6, ADGRB2, ADGRG1, ADH7, ADK, ADRM1, ADTRP, AFAP1L1, AGAP3, AGFG2, AHDC1, AK1, AKAP17A, AKAP8L, AKR1A1, AKR1C1, AKR7L, ALAS1, ALDH16A1, ALDH3A1, ALDH3B2, ALG1, ALKBH3, ALKBH5, ALKBH7, ALPK3, ALS2CL, AMPD2, ANAPC11, ANAPC2, ANG, ANKK1, ANKRD13D, ANKRD52, ANKRD65, ANKRD9, ANKS3, ANKS6, ANKUB1, ANO8, ANPEP, ANXA8, AP1B1, AP1G2, AP1S1, AP2A1, AP2M1, AP5S1, APEH, APEX1, APRT, AQP3, ARAP1, ARC, ARF5, ARFGAP1, ARFRP1, ARHGAP33, ARHGEF1, ARHGEF16, ARHGEF37, ARHGEF39, ARK2C, ARMC6, ARMCX4, ARRB1, ARRDC1, ARVCF, ASB13, ASB9, ASIC1, ASL, ASMTL, ASPG, ASPM, ASPSCR1, ATAD3A, ATAD5, ATG16L2, ATG4B, ATG4D, ATP13A1, ATP13A2, ATP2A3, ATP5F1A, ATP5F1D, ATP5PO, ATP6AP1, ATP6V0E2, ATP6V1F, AURKA, AURKB, AVPI1, B2M, B3GNT2, B3GNT9, B4GALT2, BAD, BAG1, BAP1, BBLN, BCAP31, BCAT1, BCKDK, BCL2L1, BCL7B, BDNF, BICDL1, BICDL2, BIRC5, BLACAT1, BLM, BLTP2, BMF, BORCS8, BPI, BPIFB1, BPNT2, BRAT1, BTBD2, BTG2, BTNL8, BUB1B, C11orf16, C15orf62, C16orf86, C1orf210, C1orf74, C4orf54, C9orf50, CA13, CA14, CACNG4, CALCOCO1, CALML5, CAMK2G, CAMSAP3, CAPG, CAPN1, CAPN10, CAPN15, CAPNS1, CARD19, CARS2, CAVIN2, CBX4, CBX7, CBX8, CC2D1B, CCDC106, CCDC107, CCDC124, CCDC150, CCDC159, CCDC184, CCDC40, CCDC69, CCDC80, CCDC9B, CCM2, CCN1, CCN2, CCNB2, CCNE1, CCNH, CCNP, CCT6B, CD14, CD164L2, CD177, CD320, CD6, CDAN1, CDC25A, CDC42BPG, CDCA3, CDIPT, CDK10, CDK9, CENPO, CENPT, CEP250, CEP55, CES2, CES3, CFAP410, CFAP73, CGN, CHCHD6, CHMP2B, CHMP6, CHPF2, CHRNA9, CHST12, CHTF18, CIAO2B, CIP2A, CIT, CIZ1, CLCN6, CLCN7, CLDN1, CLDN22, CLDN3, CLEC7A, CLIC3, CLIP4, CLPP, CLYBL, CNFN, CNGA3, CNIH2, CNTN5, CNTROB, COG8, COL9A2, COLGALT1, COMMD4, COMMD5, COMMD9, COMT, COMTD1, COPE, COPS6, CORO1B, COX14, CPAMD8, CPTP, CREBZF, CRIP2, CROCC, CRYBG2, CSNK1A1L, CSNK1G2, CTBP1, CTNNBIP1, CTSD, CTSH, CTXN1, CUL7, CUL9, CX3CL1, CYB561A3, CYB5R1, CYB5R3, CYB5R4, CYBA, CYC1, CYP27A1, CYP2W1, CYP4F12, CYP4F3, CYSRT1, D2HGDH, DAG1, DAGLA, DAPK3, DBNDD1, DCAF16, DCPS, DCTN1, DCTN2, DCTN3, DCTPP1, DDB2, DDHD2, DDRGK1, DDX54, DEF8, DEGS2, DELE1, DENND3, DENND6B, DEPDC1B, DEPDC5, DEXI, DGCR2, DGCR6L, DGKQ, DGKZ, DHCR7, DHX30, DIAPH3, DLG4, DLGAP5, DMBT1, DNAAF3, DNAAF5, DNAAF8, DNAJB12, DNAJC17, DNAJC4, DNASE1L1, DNASE1L3, DNASE2, DNM2, DOK4, DOLK, DPEP2, DPP7, DRC3, DUS1L, DUSP2, DUSP5, DVL1, DYNC2I2, DYNLT4, E2F1, E2F7, E4F1, EBP, ECM2, EDEM1, EDN2, EEF2, EFHC2, EGR2, EGR3, EHBP1L1, EIF4EBP1, EIF6, ELF3, ELMO3, ELOB, ELP6, EMB, EMC10, EML2, EML3, ENDOG, ENGASE, ENO1, ENOX1, EOGT, EOLA2, EPN1, EPN3, EPPIN, EPS8L2, ERBB4, ERCC1, ERICH6, ERMAP, ERMN, ERRFI1, ESPL1, ESPN, ESRRA, ETNK2, ETS1, EVA1B, EVPL, EXD3, EXO1, EXOC3, EXOSC4, FAAP100, FADS1, FADS2, FAHD2A, FAM107A, FAM117A, FAM193B, FAM216A, FAM221B, FAM89B, FANCI, FARSA, FASN, FASTK, FASTKD4, FBRSL1, FBXL15, FBXO2, FBXO4, FBXO44, FBXW5, FBXW9, FCGRT, FCHO1, FCSK, FDPS, FEN1, FGFRL1, FHIP2B, FHOD1, FIBP, FIS1, FKBP8, FLYWCH1, FOLR1, FOXJ1, FOXO4, FOXRED1, FPGS, FPGT-TNNI3K, FRAT1, FRMD8, FUCA2, FUOM, FUT3, FUT6, FZD10, G6PC3, G6PD, GAA, GADD45GIP1, GALM, GALNT12, GALNT18, GAPDH, GAS2L1, GAS6, GCHFR, GDPD2, GEM, GET3, GFER, GGA1, GGT6, GGT7, GHDC, GHRL, GINS4, GIPC1, GIPR, GIT1, GJB5, GK5, GLB1, GLYCTK, GMPPB, GPAA1, GPER1, GPR162, GPRC5C, GPS1, GPX1, GPX2, GRK6, GRTP1, GSN, GSS, GTF3C1, GTF3C2, GTF3C5, GTPBP3, GTSE1, GUK1, GYS1, H1-0, H3-3A, HACL2, HAGH, HAGHL, HCFC1R1, HDAC11, HDAC3, HDGFL2, HECTD3, HELLS, HEXD, HGH1, HGS, HID1, HIF1A, HIF3A, HIP1R, HJURP, HK1, HLF, HMCN2, HMG20B, HMGA1, HOOK2, HRAS, HROB, HSPB1, HTR3D, HTRA2, HYAL2, IDH3B, IDH3G, IDUA, IER2, IFT27, IGF2BP3, IGFBP2, IGFBP3, IGFBP7, IGSF10, IL17RC, IL17RE, IL1R2, IL22RA1, ILK, INAVA, INCENP, INPP5J, INPPL1, INTS1, INTS11, INTS5, IPO13, IQGAP3, IQSEC1, IRF2BPL, IRS2, ISOC2, ITGA3, ITGAL, ITPRIP, JAKMIP3, JMJD8, JOSD2, JPH2, JRK, JUNB, KANK2, KANSL3, KAT2A, KAZN, KCNH3, KCNK5, KDM4B, KDM8, KIAA2013, KIF14, KIF18B, KIF1C, KIF20A, KIF22, KIF23, KIFC3, KLC2, KLC4, KLHDC8A, KLHL17, KLHL21, KLHL22, KLK5, KNL1, L3HYPDH, LAGE3, LAMB2, LANCL2, LAPTM5, LARP6, LASP1, LBH, LCK, LIMK2, LIPC, LLGL2, LMAN2, LMF1, LMO2, LMOD1, LPCAT3, LPIN3, LRCH4, LRP1, LRRC14, LRRC36, LRRC39, LRRC8E, LTK, LYNX1, LYPD2, LYPD3, LYPLA2, LZTR1, LZTS3, MAFG, MAGED1, MAGEF1, MAGIX, MAL, MAN1B1, MAN2B1, MAN2C1, MAP2K2, MAP2K6, MAP3K3, MAP3K8, MAP4K2, MAPK3, MAPK8IP3, MAPKBP1, MARCHF7, MARCHF9, MAST3, MBD3, MBD6, MCF2L2, MCM2, MCM4, MCM5, MCOLN1, MCRS1, MDH2, ME1, MECR, MED16, MED24, MEGF8, METTL25, METTL25B, METTL26, MFSD1, MFSD2A, MFSD2B, MGAT3, MIB2, MICALL2, MIF4GD, MIGA2, MINK1, MKI67, MLST8, MMP24OS, MMS19, MOGS, MOSPD3, MPG, MPPED1, MROH1, MRPL14, MRPL28, MRPL34, MRPL37, MRPL41, MRPL55, MRPS26, MRPS34, MSLN, MT-CO1, MT-CO3, MTA1, MTA3, MTFR2, MTG1, MTHFD1, MTNR1A, MUC1, MUS81, MVD, MVK, MXD4, MYH14, MYL6B, MYO15B, MYORG, MYOT, MZT2B, NAA38, NAA40, NAGLU, NAT2, NBEAL2, NCAPG2, NCAPH, NCF2, NCKAP5L, NCLN, NDRG4, NDUFA11, NDUFB10, NDUFB7, NDUFB8, NDUFS7, NDUFS8, NDUFV1, NECAB3, NEIL1, NEK8, NELFB, NEURL2, NHERF2, NHLRC4, NHP2, NHSL3, NIBAN2, NIPSNAP2, NLRX1, NMB, NME3, NME4, NMU, NOL6, NOP53, NOXA1, NOXO1, NPAS1, NPBWR1, NPEPL1, NPM2, NPRL2, NR2E3, NR2F6, NR4A1, NR4A2, NRBP2, NRSN2, NSMCE2, NSMCE4A, NT5C, NT5DC2, NTHL1, NUAK2, NUBP2, NUDT1, NUDT16L1, NUDT22, NUDT3, NUP93, NYAP1, OAZ1, OBSL1, OMP, OPLAH, OSBPL7, OSGIN1, OTUB1, OXA1L, OXGR1, OXTR, P2RX4, P4HTM, PABPC3, PACS2, PACSIN3, PAFAH1B3, PANX2, PARD6A, PARP3, PARPBP, PBK, PBXIP1, PC, PCBD2, PCCB, PCDH1, PCED1B, PCIF1, PCSK1N, PCSK7, PDE4A, PDE6A, PDE7B, PDHB, PDIA5, PDK1, PDK2, PEMT, PER3, PEX10, PEX14, PFKFB2, PGAM1, PGAP3, PGAP6, PGD, PGLS, PGP, PGPEP1, PGS1, PHB1, PHB2, PHETA1, PHEX, PHF7, PHOSPHO1, PI3, PICK1, PIDD1, PIF1, PIGL, PIGQ, PIGR, PIH1D1, PIK3IP1, PIM1, PIMREG, PINK1, PIP5KL1, PIR, PKD1, PKM, PLA2G3, PLB1, PLCD1, PLD2, PLD3, PLEKHD1, PLEKHJ1, PLIN3, PLOD1, PLPP1, PLTP, PLXNB3, PLXND1, PMEL, PMF1, PMM1, PMVK, PNKD, PNKP, PNPLA2, PNPLA3, PNPLA6, POGLUT3, POLD1, POLE2, POLL, POLQ, POLR3H, POLRMT, POMGNT2, POMT1, POR, POU2AF3, POU6F1, PPP1CA, PPP1R12C, PPP1R16B, PPP1R26, PPP1R7, PPP6R1, PPP6R2, PRADC1, PRDM15, PRDX2, PRKRIP1, PRR11, PRR12, PRR22, PRR36, PRR5L, PRRG2, PRRT3, PRSS36, PSCA, PSD, PSD4, PSKH1, PSMB5, PSMC3, PTDSS1, PTGES2, PTK7, PTOV1, PTPN23, PTPRQ, PTRHD1, PTTG1, PWWP3A, PYCARD, QARS1, QPCTL, QPRT, R3HDM4, RAB11B, RAB11FIP5, RAB1B, RAB26, RAB34, RABAC1, RABEP2, RABL6, RACK1, RAD51, RAD51D, RAET1G, RALGDS, RAMP1, RANGRF, RASAL3, RASD1, RASSF1, RASSF4, RAVER1, RBM3, RBM4, RBM42, RDH12, REEP2, REEP4, REN, RETREG2, RETSAT, REX1BD, RFC3, RHBDD2, RHBDD3, RHOT2, RHOV, RHPN1, RILPL2, RIPK4, RND2, RNF123, RNF126, RNF166, RNF167, RNF215, RNF220, RNF26, RNPEPL1, RPL13, RPL13A, RPL15, RPL22L1, RPL28, RPL3, RPL41, RPL7A, RPLP1, RPLP2, RPS19BP1, RPS2, RPS6KB2, RPS6KL1, RPSA, RPUSD1, RRM1, RRM2, RSAD1, RSPH9, RTKN2, S100A13, S100A4, S100A6, S100A7, S1PR4, SAA2, SACK1E, SAT1, SBF1, SCAMP2, SCAND1, SCAP, SCART1, SCGB2B2, SCGB3A1, SCN4B, SCNN1A, SCRN2, SDC4, SDR39U1, SELENOO, SEMA4C, SEMA4G, SERF2, SERINC2, SERPINA3, SFTPD, SFXN3, SFXN5, SGF29, SGSM2, SH2B1, SH3BP5L, SH3GLB2, SHARPIN, SHISA8, SHKBP1, SHMT2, SIGIRR, SIPA1, SLA2, SLAMF7, SLC10A1, SLC12A9, SLC16A11, SLC16A12, SLC16A13, SLC18B1, SLC20A2, SLC22A23, SLC23A1, SLC23A2, SLC25A10, SLC25A11, SLC25A12, SLC25A18, SLC25A25, SLC25A3, SLC25A45, SLC25A5, SLC25A6, SLC27A1, SLC27A4, SLC27A5, SLC28A3, SLC29A2, SLC2A1, SLC33A2, SLC35B2, SLC35E3, SLC36A4, SLC38A10, SLC39A13, SLC44A2, SLC47A2, SLC4A11, SLC4A2, SLC50A1, SLC66A2, SLC6A12, SLC6A6, SLC6A9, SLC75A1, SLC7A4, SLC7A5, SMARCA1, SMTNL2, SMYD3, SNAI3, SND1, SNRPB, SNX33, SNX4, SOWAHA, SPACA6, SPC24, SPDL1, SPG7, SPHK2, SPINT2, SPIRE2, SPMIP3, SPMIP4, SPPL2B, SPR, SPRYD3, SPSB3, SPTSSA, SREBF1, SRF, SSH3, SSNA1, ST6GALNAC4, STAR, STK11, STK11IP, STK16, STK25, STK36, STUB1, STX10, SUFU, SULT1A1, SUMF1, SUMO3, SUN2, SUSD2, SV2A, SYT5, SYTL1, TAB1, TAF1C, TAF6, TAF6L, TAFAZZIN, TALDO1, TARBP1, TASP1, TBC1D10B, TBC1D16, TBC1D2B, TBC1D8, TBL3, TCEAL3, TCERG1, TCF25, TCF3, TCHH, TCN2, TCTA, TECPR1, TECR, TEDC2, TELO2, TENT5B, TEPSIN, TEX264, TFEB, TFPI2, TFRC, THAP11, THAP4, THEM6, THOP1, THRA, TIMM13, TKFC, TKT, TLE5, TMC6, TMCC2, TMCO4, TMCO6, TMED1, TMED3, TMEM109, TMEM115, TMEM120A, TMEM125, TMEM129, TMEM134, TMEM143, TMEM147, TMEM150A, TMEM160, TMEM161A, TMEM175, TMEM177, TMEM179B, TMEM18, TMEM190, TMEM198, TMEM200A, TMEM205, TMEM214, TMEM222, TMEM250, TMEM259, TMEM268, TMEM270, TMEM40, TMEM86A, TMEM9, TNFAIP2, TNFRSF18, TNNC1, TNNT3, TNPO2, TOB1, TOGARAM2, TOM1, TOMM20, TOMM20L, TOP2A, TOP3B, TOR2A, TOR4A, TP53I3, TPD52L1, TPRA1, TRABD2A, TRAF4, TRAF7, TRAP1, TRIB2, TRIM29, TRIM3, TRIOBP, TRMT11, TRMT2A, TROAP, TRPM3, TRPV4, TSC2, TSC22D3, TSC22D4, TSLIG3C, TSNAX, TSPO, TSR3, TST, TTC39A, TTYH3, TUBAL3, TUBGCP2, TUBGCP6, TUFM, TUFT1, TXNRD1, TXNRD2, TXNRD3, UBTD1, UBXN6, UCKL1, UCN2, UGT1A1, UHRF1, ULBP1, ULK1, UNC45A, UQCC3, UQCRC1, UROD, USF2, UVSSA, VAMP8, VASP, VAT1, VEGFB, VILL, VIM, VMA22, VMO1, VOPP1, VPS16, VPS18, VPS4B, VPS51, VSIG2, VSTM2L, VSTM5, VWA1, VWCE, VWF, WDR13, WDR45, WDR62, WDR77, WDR83, WFDC2, WIPI1, WIPI2, WNT9A, WSB1, XAB2, YIF1A, YIF1B, YIPF2, YIPF3, YPEL3, ZBTB16, ZBTB42, ZBTB45, ZC3H12A, ZC4H2, ZDHHC12, ZDHHC19, ZDHHC8, ZER1, ZFAND2B, ZFP36L2, ZFTRAF1, ZFYVE19, ZFYVE28, ZHX3, ZMYM3, ZNF205, ZNF219, ZNF335, ZNF358, ZNF428, ZNF444, ZNF513, ZNF598, ZNF629, ZNF692, ZNF703, ZNF76, ZNF768, ZNF784, ZNF787, ZNF821, ZNF837, ZNHIT2, ZNRD2, ZNRF1, ZSCAN4, ZWINT, ZXDC, ZZEF1

Column: pbio.3001065.s015.xlsx-DEGS_Q_0_05_SCV_40C_SCV_37C-ID
Caption: suppressed during SARS-CoV-2 infection at 40 relative to 37°C (Fig 6B and 6C and **S8 Data**)  RNA-Seq data analysis for SCV2-infected respiratory tissues at 37 and 40°C.RNA-Seq, RNA sequencing; SCV2, SARS-CoV-2.(XLSX)  Click here for additional data file
Genes (1537): ABAT, ABCA12, ABHD3, ABHD6, ABLIM2, ABTB1, ACAT2, ACER2, ACO1, ACRBP, ACSL1, ACSL5, ACTN1, ACTN2, ADAM8, ADAMTS3, ADAP2, ADAR, ADAT2, ADD1, ADGRB2, ADGRF3, ADGRG1, ADH7, ADI1, ADM, ADPRH, AFAP1, AFF4, AGMAT, AGO2, AGR3, AHCTF1, AHNAK2, AHSA1, AIFM3, AIM2, AJM1, AK1, AKAP17A, AKAP7, AKAP9, AKR7A2, AKR7L, ALG12, ALKBH3, ALKBH5, ALPK3, ALX1, AMBRA1, AMD1, AMN, AMOTL2, AMPD3, ANAPC16, ANGPT2, ANKDD1A, ANKFY1, ANKLE2, ANKRD1, ANKRD12, ANKRD13C, ANKRD24, ANKRD33B, ANKRD44, ANKRD6, ANKUB1, ANKZF1, ANXA4, ANXA5, AOC2, AP3M2, APBB3, APOA1, APOBEC3A, APOBEC3B, APOBEC3G, APOL1, APOL2, APOL6, APTX, AQP6, ARAP1, ARAP2, ARHGAP30, ARHGAP9, ARHGEF17, ARHGEF38, ARHGEF39, ARID3A, ARID4B, ARK2C, ARL5B, ARL9, ARMC12, ARMCX2, ARRB1, ARRDC3, ASB9, ASGR1, ASPG, ASPM, ATAD3C, ATAD5, ATF3, ATF4, ATG14, ATG4B, ATG4C, ATOH8, ATP2B3, ATP2C1, ATPSCKMT, ATXN7L1, ATXN7L3B, AUP1, AURKA, AURKB, AVIL, B2M, B3GNT2, B3GNT4, B3GNT7, B3GNT9, BAG1, BAG2, BAG3, BAIAP3, BANF1, BANP, BATF2, BBC3, BCL2, BCL2L13, BCL3, BCO2, BDKRB2, BEST3, BHLHE40, BHLHE41, BIRC5, BLM, BMAL2, BMP4, BPNT2, BRCA2, BRIP1, BTAF1, BTBD8, BTC, BTG2, BTRC, BUB1, BUB1B, C11orf96, C2CD4A, C2CD4B, C2orf42, C4orf46, C5orf34, CABIN1, CABP5, CACNA1I, CACNG8, CACYBP, CALCOCO1, CALCRL, CAMSAP3, CAP2, CAPN13, CAPN15, CASP6, CASP9, CATSPER3, CATSPERE, CBX7, CCDC150, CCDC17, CCDC60, CCDC68, CCDC71L, CCN1, CCNA2, CCNB2, CCNC, CCNH, CCNL1, CCNYL1, CCP110, CCR1, CCT3, CCT4, CCT5, CCT6B, CCT7, CD177, CD274, CD38, CD46, CD83, CDC14A, CDC25A, CDC25C, CDC6, CDHR2, CDIPT, CDK10, CDK17, CDK5RAP3, CDKAL1, CDKL5, CEL, CELSR3, CEMIP2, CENPA, CENPE, CENPL, CENPM, CEP126, CEP350, CEP44, CEP55, CEPT1, CERS2, CFAP100, CFAP263, CFAP298-TCP10L, CFAP77, CFAP96, CGB7, CHAF1B, CHD1, CHD2, CHD7, CHMP2B, CHRNA10, CIART, CIB2, CIC, CIMIP5, CIP2A, CKAP2L, CKS2, CLCN7, CLDN12, CLDN15, CLEC18B, CLEC7A, CLIP1, CLIP4, CLK1, CLK3, CLK4, CLSPN, CMPK2, CMTR1, CNGA3, CNKSR3, CNOT1, CNP, CNPY3, CNST, CNTN5, COBL, COG4, COLGALT1, COMMD3, COMP, COX6B2, CP, CPEB2, CPEB3, CPEB4, CREB3L1, CREB5, CRELD1, CRIP2, CRY1, CRYBG2, CSF1, CSF3, CSRNP1, CSTF2T, CTBP1, CTDSP2, CTDSPL2, CTSA, CTU1, CWC22, CWH43, CXCL10, CXCL2, CXCL3, CXCL9, CYLD, CYP1B1, CYP20A1, CYP24A1, CYP2E1, CYP4F3, CYTH2, DCAF16, DCP1A, DDHD2, DDIT3, DDR2, DDX39A, DDX60, DDX60L, DEDD2, DEF8, DENND3, DENND5A, DENND5B, DEPDC1, DEPDC1B, DET1, DFFA, DGAT2, DHX34, DHX36, DHX58, DIAPH3, DKK4, DLEC1, DLGAP5, DLX2, DMPK, DMWD, DNAAF2, DNAAF3, DNAH14, DNAH17, DNAJA1, DNAJA4, DNAJB1, DNAJB2, DNAJC14, DNASE1, DNASE1L2, DOCK4, DOK2, DOK3, DONSON, DPAGT1, DPH6, DPP7, DRC7, DSE, DTL, DTX3L, DTX4, DUOX2, DUOXA2, DUSP1, DUSP10, DUSP18, DUSP2, DUSP5, DYNLL1, DYNLRB2, DYRK1A, DYRK2, DZANK1, DZIP3, E2F3, E2F7, EBI3, ECT2L, EDEM1, EDN1, EEF1AKMT1, EFCAB7, EGR1, EGR2, EGR3, EGR4, EHD4, EID3, EIF2AK2, EIF2AK3, EIF4A1, EIF4A2, ELF3, ELK3, ELL, ELP1, EMB, EML5, ENGASE, ENO2, ENOX1, EOGT, EPC1, EPC2, EPN2, EPPIN, EPS8, EPS8L2, EPSTI1, ERBB2, ERBB4, ERCC6L, ERCC6L2, EREG, ERG28, ERN1, ERVH48-1, ESCO1, ESPL1, ESRRG, ESYT1, ETNK1, ETNK2, ETS2, ETV6, ETV7, EVC2, EXO1, EXOC3L4, EXPH5, EZH2, FAIM2, FAM107A, FAM111A, FAM111B, FAM117A, FAM169A, FAM171A1, FAM193A, FAM193B, FAM221B, FAM76B, FAM78A, FANCA, FANCI, FANCL, FAP, FASTK, FBF1, FBN1, FBXL8, FBXO4, FBXW10, FBXW7, FCN3, FEM1C, FGD2, FGF13, FGF17, FHIP1B, FHIP2A, FHIP2B, FKBP4, FKBP5, FLACC1, FNBP1L, FNIP1, FNIP2, FOCAD, FOS, FOSL1, FPGS, FPGT-TNNI3K, FRMD3, FRMD4B, FRS2, FZD3, GAA, GABPB2, GADD45B, GALNS, GALNT12, GARIN4, GAS2L1, GAS2L3, GBGT1, GBP1, GBP4, GBP5, GBP6, GCA, GCH1, GCM1, GCNA, GDF15, GDI1, GDPGP1, GEM, GEN1, GFM2, GGA1, GGCX, GINS4, GJB5, GKAP1, GLP2R, GLS, GLYCTK, GMNC, GMPR, GNB1L, GNB3, GNB4, GOLGA8A, GOLM1, GPAA1, GPATCH11, GPATCH2, GPBP1, GPR137, GPR155, GPR162, GPX2, GPX8, GRHL3, GRIK2, GRIP2, GSTA4, GTF3C1, GTF3C3, GTPBP1, GTPBP2, GTSE1, H1-0, H1-4, H2AC11, H2AC13, H2AC6, H2BC12, H2BC21, H2BC9, H3C10, H3C12, HAGH, HAUS5, HDAC9, HDX, HEATR6, HECTD3, HELLS, HELZ2, HEMK1, HERC4, HERC5, HERC6, HES1, HESX1, HFE, HGFAC, HGS, HIBCH, HIF3A, HIGD2B, HIVEP1, HIVEP2, HJURP, HK1, HLF, HMCN2, HMGCS1, HOATZ, HP1BP3, HPRT1, HPSE, HROB, HS3ST2, HSBP1, HSD17B1, HSDL2, HSF4, HSH2D, HSP90AA1, HSP90AB1, HSPA14, HSPA4, HSPA4L, HSPA8, HSPB1, HSPD1, HSPE1, HSPH1, HTR2B, ICAM1, IDO1, IER2, IFI35, IFI44, IFI44L, IFI6, IFIH1, IFIT1, IFIT2, IFIT3, IFIT5, IFITM1, IFITM3, IFNL1, IFNL2, IGF2BP3, IKZF3, IL11, IL12A, IL22RA1, IL2RG, IL32, IL37, IL6, INF2, ING3, ING5, INO80, INTS5, INTS8, IQGAP3, IQSEC1, IRAK2, IRF1, IRS2, ISCA1, ISG15, ISG20, ITGA10, ITGAM, ITGB1BP1, ITGB3, ITPKC, ITPR1, ITPRIP, JAK2, JAKMIP3, JMJD1C, JPT2, JUN, JUNB, KANSL1L, KAT2A, KATNIP, KCND1, KCNH3, KCNN1, KCNU1, KDM6B, KIAA2013, KIF14, KIF18B, KIF1C, KIF20A, KIF20B, KIF23, KIF2C, KIFC3, KLC2, KLF10, KLF6, KLHDC7B, KLHDC8A, KLHL12, KLHL17, KLHL22, KLHL25, KLHL27, KLHL38, KLK14, KLK8, KMO, KNL1, KRT24, KYAT3, LAGE3, LAMA2, LAMB2, LAMP3, LANCL2, LAP3, LARP6, LARS2, LATS2, LCAT, LCK, LCP2, LDLR, LEMD1, LEPROTL1, LGALS9, LIF, LINGO4, LMAN2, LMAN2L, LMO2, LMOD1, LNX1, LOC102724428, LOC122513141, LOC128125822, LRP2, LRP5, LRRC14, LRRC15, LRRC24, LRRC37B, LRRC39, LRWD1, LSMEM2, LURAP1, LYN, LYPD3, LYRM1, LZTR1, MACC1, MAD2L1BP, MAFF, MAFG, MAFK, MAGI1, MAGIX, MAMDC4, MAP1LC3A, MAP2K4, MAP2K6, MAP3K10, MAP3K12, MAP3K13, MAP3K14, MAP3K20, MAP3K8, MAPK14, MAPKBP1, MARCHF7, MAST3, MASTL, MB21D2, MBOAT2, MBTPS1, MCF2L2, MCHR1, MCM10, MCM2, MCM4, MCM5, MCM7, MCTP2, MDM2, ME1, MEFV, MEGF8, MELK, MEN1, MERTK, METRN, METTL21A, METTL25, METTL27, MEX3A, MFSD12, MGAT1, MGAT3, MGME1, MIB2, MICAL2, MICALL2, MID1IP1, MIDEAS, MKI67, MKNK2, MLEC, MLKL, MMACHC, MND1, MNS1, MOGS, MORN5, MPHOSPH8, MPHOSPH9, MPI, MRPL18, MRPL33, MRRF, MSANTD2, MSH4, MT1M, MTCH1, MTF2, MTFR2, MTHFD1L, MTHFD2, MTHFSD, MTMR1, MTUS1, MUC12, MVK, MX1, MX2, MXD1, MXD4, MYC, MYCBP2, MYD88, MYO16, MYO7A, MYORG, MYOT, MYRFL, MYSM1, NAA25, NADSYN1, NAF1, NAGLU, NAMPT, NAPA, NCAPG, NCAPG2, NCAPH, NCBP1, NCBP2L, NCF1, NCKAP5L, NCOA7, NDC80, NDOR1, NDRG1, NDUFB2, NDUFC1, NEB, NECAB3, NEDD4, NEDD9, NEK10, NEK6, NFAT5, NFATC2, NFKB1, NFKB2, NFKBIA, NFKBIE, NFKBIZ, NFS1, NIBAN3, NID1, NIPSNAP2, NKPD1, NLRC5, NME6, NMNAT2, NOCT, NPFFR2, NPHS1, NPR3, NPTXR, NPW, NR1D1, NR1D2, NR1H3, NR2F6, NR3C1, NR4A1, NR4A3, NR5A1, NR6A1, NRBP2, NSD3, NSMCE2, NSMCE4A, NSRP1, NT5C, NT5C3A, NTNG2, NTRK2, NUAK1, NUAK2, NUB1, NUDT16L1, NUDT4, NUDT9, NUF2, NUMBL, NUP153, NUPR1, NWD2, OAS1, OAS2, OAS3, OASL, ODAD3, OGFR, OIT3, OMA1, OPLAH, OPTN, OR52N4, ORC1, ORMDL2, OSBPL10, OSBPL9, OSGIN1, OSM, OST4, OVOL1, OXGR1, P2RX6, P3H4, P4HA1, P4HA2, P4HTM, PACS2, PACSIN2, PAIP2B, PALMD, PAN2, PAPOLA, PAQR7, PARP12, PARP14, PARP3, PARP9, PATL1, PATL2, PBK, PCBD1, PCBD2, PCDH1, PCDH17, PCED1B, PCID2, PCYOX1, PDCD1LG2, PDE10A, PDE7B, PDIA2, PDK1, PDK2, PDLIM3, PDP2, PDXK, PELI1, PER1, PER2, PER3, PEX12, PEX6, PGD, PGGHG, PHAF1, PHB2, PHEX, PHF11, PHF7, PHLPP2, PI4K2B, PIF1, PIGA, PIGB, PIGF, PIGL, PIK3AP1, PIM1, PIMREG, PIP, PIP5K1A, PKD1, PKNOX1, PLA2G4C, PLA2G6, PLAAT1, PLAU, PLAUR, PLEKHA4, PLEKHA6, PLEKHD1, PLEKHG2, PLEKHG6, PLIN1, PLIN4, PLK2, PLK4, PLOD1, PLOD3, PLPBP, PLSCR1, PLXNA1, PLXNA3, PMAIP1, PMEPA1, PMF1, PML, PNMA1, PNPLA6, PNPT1, POGLUT2, POGLUT3, POLD3, POLE2, POLG2, POLQ, POU2AF3, POU2F2, PPDPF, PPID, PPM1M, PPME1, PPP1R15A, PPP2R2A, PPP2R5B, PPP4R1, PPP4R2, PPP4R4, PPRC1, PPTC7, PRDM1, PRDM6, PRDM8, PREPL, PRICKLE1, PRKCE, PRKCH, PRKCSH, PRR11, PRR12, PRRT1B, PSAT1, PSCA, PSD3, PSMC3, PSME4, PSPC1, PSPH, PSPN, PTBP2, PTCH1, PTGER2, PTGES3, PTGS2, PTN, PTOV1, PTPN18, PTPN21, PTPN6, PTPRB, PTTG1, PUS10, PWWP3A, PXT1, PYGM, PYGO2, QPRT, QRICH2, R3HDM2, RAB26, RAB36, RAB42, RABL2A, RAC3, RACK1, RAD51, RAD51AP1, RAD51D, RAD52, RAET1L, RANBP10, RAPGEF2, RASEF, RASGEF1B, RASGRP3, RASSF10, RBBP6, RBBP8NL, RBM11, RBM14, RBM3, RBM4, RBM44, RBM4B, RCC1, RCN3, RELB, REN, REPS1, RETREG3, REV3L, REXO5, RFC3, RFX2, RGCC, RGS1, RGS5, RGSL1, RHBDD2, RHCE, RICTOR, RIGI, RIOK3, RIPK2, RIPK4, RIT1, RITA1, RLF, RLIM, RMI2, RMND5A, RND3, RNF111, RNF112, RNF115, RNF123, RNF126, RNF167, RNF187, RNF20, RNF213, RNF32, RNFT1, RORA, RORB, RPAP1, RPL22L1, RPL3, RPS12, RPS27L, RPS6KL1, RRAD, RRAGD, RRM2, RSAD2, RSF1, RSRC2, RTKN2, RTP4, RUNX2, RWDD2A, SAMD15, SAMD4A, SAMD9, SAMD9L, SARAF, SAT1, SATB2, SAXO5, SCAMP4, SCAP, SCAPER, SCD, SCGB3A1, SCLT1, SCML1, SDF2, SEC14L4, SEC24A, SEL1L3, SELENOW, SEMA3A, SENP1, SERF2, SERINC2, SERPINB10, SERPINB4, SERPINB9, SERPINH1, SERTAD2, SERTAD3, SFSWAP, SGK2, SGO1, SH2B3, SH3BGR, SH3BP5L, SHFL, SHISA8, SHROOM1, SHTN1, SIGIRR, SIN3A, SIRPB2, SIRT1, SIRT7, SIX5, SKA3, SLAMF7, SLC10A1, SLC13A3, SLC15A3, SLC16A11, SLC16A13, SLC18B1, SLC19A2, SLC20A1, SLC22A1, SLC22A17, SLC22A23, SLC23A2, SLC23A3, SLC25A12, SLC25A13, SLC25A19, SLC25A25, SLC25A28, SLC25A3, SLC25A45, SLC25A6, SLC26A6, SLC27A1, SLC28A3, SLC34A3, SLC35B2, SLC35E2B, SLC35E3, SLC36A4, SLC38A10, SLC38A6, SLC39A10, SLC3A2, SLC46A1, SLC5A3, SLC5A6, SLC66A2, SLC6A12, SLC6A6, SLC75A1, SLC7A5, SLCO5A1, SLF2, SLFN13, SMAD6, SMCHD1, SMCO2, SMPD1, SMURF1, SMYD2, SNAP23, SNIP1, SNRNP48, SNRPB, SNX16, SNX3, SNX33, SOCS1, SOD1, SORBS1, SOX5, SOX6, SP100, SP110, SP4, SPACA9, SPAG17, SPAG9, SPATA18, SPATS2L, SPC24, SPDL1, SPDYA, SPDYC, SPEF2, SPINDOC, SPMIP3, SPON2, SPR, SPRY4, SPRYD3, SQSTM1, SRBD1, SREBF1, SRFBP1, SRPRB, ST13, STAG1, STAP2, STARD3, STARD5, STAT1, STAT2, STAT6, STC2, STEAP4, STIP1, STK17B, STX11, STX19, STX1B, STXBP1, STYK1, SUGT1, SUMO3, SUOX, SUPT6H, SUSD1, SUSD2, SUSD3, SWT1, SYNE2, SYNE3, SYS1, SYT5, SYTL3, TAF12, TAF1C, TAF1D, TAF4B, TAF6, TAGAP, TANGO2, TARBP1, TASP1, TBC1D15, TBC1D16, TBC1D22B, TBC1D8, TBCK, TBL3, TBX15, TBX4, TCERG1, TCF7L2, TCHH, TCIM, TCN2, TCP1, TCTN1, TDRD7, TEKT4, TENT5A, TESC, TET3, TEX10, TFEB, TFF1, TFRC, TGFB3, TGIF2, TGM1, THAP11, THAP9, THBS1, THEMIS2, THNSL1, THSD7A, TIAM2, TICAM1, TIPARP, TLE4, TLK2, TLR5, TM2D2, TMCO4, TMEM119, TMEM140, TMEM147, TMEM150A, TMEM18, TMEM268, TMEM270, TMEM40, TMEM62, TMEM86A, TMEM88, TMPRSS11A, TNFAIP2, TNFAIP3, TNFAIP6, TNFRSF9, TNFSF10, TNFSF13B, TNRC6C, TOB1, TOB2, TOGARAM2, TOM1L2, TOMM20, TOP2A, TOR1B, TP53I13, TPD52L2, TPPP, TRADD, TRAF4, TRAPPC5, TRIB2, TRIM14, TRIM21, TRIM22, TRIM25, TRIM38, TRIM47, TRIM5, TRIO, TRMT11, TRMT112, TRNP1, TROAP, TRPC1, TRPS1, TRPV1, TRPV4, TSC22D2, TSHZ1, TSLIG3A, TSNAX, TSPAN13, TSPAN3, TSPYL1, TSPYL4, TTC17, TTC21B, TTC7A, TTK, TUBB1, TUBE1, TUFT1, TXLNA, TXNIP, TXNRD3, U2AF2, UBAP1L, UBAP2, UBASH3A, UBC, UBE2D1, UBE2L6, UBE3B, UBR4, UBR5, UCN2, UGT1A1, UGT1A6, UGT3A2, ULBP1, UNC45A, UQCC3, USF2, USP15, USP18, USP2, USP21, USP25, USP31, USP32, USP36, USP42, USP45, USP6NL, UTP15, UTRN, UVRAG, VASH2, VAT1, VPS26B, VPS37B, VPS4B, VRK3, VTI1B, VWCE, VWF, WARS1, WAS, WBP1, WDFY4, WDR43, WDR6, WEE1, WFDC11, WFIKKN1, WFS1, WHRN, WIPI1, WSB1, WWC3, XAB2, XAF1, XKR8, XPNPEP1, XRN1, YAF2, YJEFN3, YPEL3, ZBTB10, ZBTB2, ZBTB20, ZBTB21, ZBTB43, ZC3H12A, ZC3H12C, ZC3H18, ZC3H4, ZC3H8, ZC3HAV1, ZFAND4, ZFHX2, ZFP36, ZFP36L2, ZFP41, ZFTRAF1, ZFYVE16, ZFYVE19, ZGLP1, ZKSCAN2, ZMAT2, ZNF143, ZNF184, ZNF189, ZNF226, ZNF233, ZNF267, ZNF274, ZNF292, ZNF317, ZNF335, ZNF337, ZNF341, ZNF367, ZNF420, ZNF442, ZNF471, ZNF507, ZNF532, ZNF548, ZNF569, ZNF608, ZNF630, ZNF639, ZNF644, ZNF646, ZNF692, ZNF7, ZNF700, ZNF737, ZNF750, ZNF768, ZNF77, ZNF771, ZNF799, ZNF862, ZNFX1, ZSCAN22, ZSCAN26, ZSWIM6, ZWINT, ZYG11A, ZZZ3
